Paper: PMC5025555 (part 14 of 25)
Source: Rummagene, which extracts columns of genes from supplementary tables. Genes are given as human symbols even where the study used another organism, and not in the table's order.

Column: 12864_2016_3077_MOESM2_ESM.xlsx-Sheet_S5-Unnamed_88
Genes (627): ABRA, ACOD1, ADNP, ADNP2, AEBP1, AFF1, AFF4, AHR, AHRR, AIM2, ALX1, ANKRD42, ANXA3, APBB2, APEX1, ARHGAP35, ARHGEF2, ARID3A, ARID3B, ARID5A, ARID5B, ASH1L, ASPSCR1, ATF1, ATF3, ATF4, ATF7IP, ATF7IP2, ATG7, BACH1, BARHL1, BATF3, BAZ1B, BAZ2A, BBS10, BBX, BCL10, BCL3, BCL6, BCLAF1, BCOR, BEX1, BHLHE40, BHLHE41, BIRC2, BMAL1, BMP7, BMPR1A, BNC1, BPTF, BTG2, CAMK1G, CARD8, CASZ1, CAVIN1, CBX5, CCND1, CCND3, CCNH, CD19, CDCA4, CDCA7L, CDK2, CDK5, CDK9, CDKN2A, CEBPB, CEBPD, CENPF, CEP162, CERS2, CERS5, CERS6, CFLAR, CHD4, CIITA, CITED2, CLOCK, CLU, CMIP, CNBP, CNOT7, CNOT8, COMMD6, COMMD7, CREB3L1, CREB3L4, CREB5, CREBBP, CREBL2, CREBRF, CREM, CRY1, CSF3, CSNK2A1, CSRNP1, CTDP1, CTNNB1, CTNNBIP1, DAP, DBX1, DCSTAMP, DDR2, DDX3X, DLX1, DLX2, DMRT2, DMRTA1, DMTF1, DOT1L, DROSHA, DVL2, DYRK2, E2F1, E2F2, E2F3, E2F6, E2F7, EBF1, EBF2, EBF3, ECSIT, EEF1A1, EEF1AKMT3, EGLN1, EGR1, EGR3, ELF1, ELF2, ELF4, ELK3, ELK4, ELOC, EMX2, EN1, ENO1, ENPP2, EOMES, EP300, EPAS1, EPHA5, ERCC2, ERG, ESR1, ESRRA, ETS1, ETS2, ETV1, ETV6, EVX1, EYA3, EZH2, FBXW7, FER, FOS, FOSB, FOSL2, FOXA2, FOXD2, FOXD3, FOXF2, FOXJ2, FOXJ3, FOXK1, FOXK2, FOXN2, FOXO3, FOXO6, FOXP1, FOXP2, FOXQ1, FUBP1, FZD4, GABPB1, GAS7, GATA6, GATAD2A, GATAD2B, GBX2, GFI1B, GLI1, GLI2, GLI3, GLI4, GLIS3, GPBP1, GPBP1L1, GREM1, GSK3B, GTF2A1, GTF2B, GTF2H1, GTF2I, GTF2IRD1, GTF3C1, HDAC2, HDAC7, HDAC9, HES1, HES4, HIC1, HIF1A, HIF3A, HIVEP1, HIVEP2, HIVEP3, HLX, HMGA2, HMGB1, HMGB2, HMOX1, HNF4G, HNRNPD, HNRNPK, HOXA1, HOXA11, HOXA2, HOXA6, HOXA9, HOXB1, HOXB2, HOXB4, HOXB7, HOXC4, HOXC5, HOXD8, HRAS, HTT, ID1, ID2, ID3, IFI16, IKBKB, IL1B, IL5, IL6, IRAK2, IRF1, IRF7, IRX5, ISL1, ISL2, IVNS1ABP, JUN, JUNB, JUND, KAT5, KAT6A, KAT6B, KAT8, KCTD1, KCTD15, KDM1A, KDM4A, KIRREL1, KLF10, KLF11, KLF13, KLF14, KLF2, KLF4, KLF6, KLF7, KLF9, KRAS, LBX2, LCOR, LDB1, LDB2, LHX1, LHX5, LMO4, LMX1B, LTF, MAFB, MAFF, MAFK, MALT1, MAMSTR, MAP3K10, MAPK10, MAPK11, MAPK7, MAPK8, MAX, MAZ, MDM2, MED14, MEF2C, MEF2D, MEIS1, MEIS2, METTL21A, MGA, MKKS, MKX, MLLT10, MLX, MNT, MNX1, MRPL36, MTF2, MXI1, MYBL2, MYC, MYNN, NAA15, NAB1, NANOGP8, NCOA6, NEUROD1, NEUROG2, NF1, NFAT5, NFATC1, NFATC2, NFATC4, NFE2L1, NFE2L2, NFE2L3, NFIA, NFIB, NFIC, NFIL3, NFIX, NFKB1, NFKB2, NFKBIA, NFKBID, NFKBIE, NFKBIZ, NFX1, NFYA, NFYC, NGF, NKX2-2, NKX2-3, NKX2-6, NKX3-1, NKX6-1, NLRC5, NOCT, NOD1, NPAS1, NPAS2, NPM1, NR1D1, NR2C1, NR2F1, NR2F2, NR3C1, NR3C2, NR4A1, NR4A2, NR4A3, NR6A1, OPTN, ORAI1, OSR1, OTULIN, PARD6A, PAX3, PAX6, PAX8, PCBD1, PCGF2, PDGFC, PEG3, PELP1, PER1, PER2, PFDN1, PFDN4, PHC2, PHF1, PHF20, PHTF2, PIM1, PITX1, PITX2, PKD2, PKNOX1, PLPP3, PMF1, POLR1G, POU3F1, POU3F2, POU5F1B, PPARA, PPARG, PPP1R13L, PRCC, PRDM1, PRDM2, PRDX3, PRKAA1, PRKCA, PRKCD, PRKCI, PRKD1, PRKD2, PRMT2, PRNP, PRRX1, PSMA7, PTCH1, PTEN, PTGER3, PTGIS, PTTG1IP, PURA, RAB23, RAD23B, RAF1, RARA, RB1CC1, RBBP8, RBFOX2, RBL1, RBPJ, REL, RELB, RELN, RELT, RERE, RFX3, RFX4, RFX8, RIPK1, RIPK2, RNF10, RNF19A, RNF31, RNF4, RORA, RPS3, RPS3A, RPS6KA4, RREB1, RXRB, SALL4, SATB2, SDCBP, SETD6, SF1, SGK1, SHOX2, SIAH1, SIK1, SIM1, SIN3A, SIRT1, SIRT6, SIVA1, SIX1, SIX2, SIX5, SIX6, SLC2A4RG, SMAD2, SMAD6, SMAD7, SNAI1, SNAI2, SNAPC1, SNAPC2, SOX12, SOX2, SOX4, SOX8, SOX9, SP1, SP100, SP2, SP3, SP4, SPEN, SPHK1, SPOPL, SRCAP, SREBF1, SREBF2, SRF, STAT1, STAT4, STAT5A, STK4, SUB1, SUPT3H, SUPT6H, TAB2, TACC1, TAF12, TAF1C, TAF2, TAF6L, TAF9B, TAX1BP1, TBK1, TBP, TBX1, TBX15, TBX18, TBX2, TBX20, TBX3, TCF20, TCF21, TCF25, TCF4, TCF7L1, TCF7L2, TCFL5, TEAD1, TEAD3, TEAD4, TEF, TFAM, TFAP2A, TFAP4, TFB1M, TFE3, TGFB1, TGFBR3, TGIF1, THBS1, THRB, TICAM1, TLE1, TLE4, TLR9, TNFAIP3, TNFRSF10A, TNFSF18, TNFSF4, TNIP2, TONSL, TP53, TP53BP1, TP63, TP73, TRAF1, TRAF2, TRAF3, TRAF5, TRERF1, TRIB1, TRIB2, TRIM22, TRIM25, TRIM27, TRIM31, TRIM32, TRIM52, TRIM8, TSC22D1, TSC22D2, TSC22D3, TSHZ1, TUT4, TWIST2, UBB, UBC, UBE2I, UBE2N, UBE2V1, UBTF, UFL1, USF2, VDR, VEGFA, VPS72, WNT5A, WT1, XBP1, YAF2, YAP1, YBX1, YEATS4, YWHAZ, ZBTB17, ZBTB25, ZBTB35, ZBTB38, ZBTB4, ZC3H12A, ZC3H8, ZEB2, ZFAT, ZFHX3, ZFHX4, ZFP36L1, ZFP36L2, ZHX2, ZHX3, ZKSCAN5, ZMYND8, ZNF19, ZNF205, ZNF217, ZNF219, ZNF227, ZNF250, ZNF263, ZNF267, ZNF274, ZNF292, ZNF311, ZNF367, ZNF384, ZNF438, ZNF496, ZNF500, ZNF518B, ZNF521, ZNF616, ZNF622, ZNF623, ZNF630, ZNF639, ZNF668, ZNF696, ZNF75D, ZNF770, ZNF83, ZSCAN2, ZSCAN22

Column: 12864_2016_3077_MOESM2_ESM.xlsx-Sheet_S5-Unnamed_89
Genes (878): ABT1, ADAM8, ADNP, ADNP2, AEBP1, AFF4, AHR, AHRR, AKNA, AKT1, ALX1, ALX4, AMH, ANKRD1, APBB1, APBB2, APEX1, AR, ARHGEF2, ARID3A, ARID5A, ARID5B, ARNT2, ARRB1, ARRB2, ARX, ASCL2, ASPSCR1, ATF1, ATF3, ATF4, ATF5, ATF7IP, ATOH8, BACH1, BACH2, BARHL1, BARHL2, BARX1, BARX2, BAZ1B, BAZ2A, BBS10, BBX, BCL10, BCL11B, BCL3, BCL6, BCLAF1, BCOR, BEX1, BHLHE22, BHLHE40, BHLHE41, BIRC2, BMAL1, BMP7, BMPR1A, BNC1, BNC2, BPTF, BRD3, BRD7, BRF1, BRF2, BTAF1, BTG2, BTRC, CACTIN, CAMK1D, CAMK1G, CAMTA2, CASZ1, CAVIN1, CBL, CBX5, CC2D1B, CCDC59, CCND1, CCND2, CCND3, CD19, CD34, CD40, CDCA4, CDCA7L, CDK5, CDK9, CDKN2A, CDX2, CDYL, CEBPA, CEBPB, CEBPD, CERS2, CERS4, CERS5, CFLAR, CHD4, CIITA, CITED1, CITED2, CITED4, CLOCK, CMIP, CMKLR1, CNBP, CNOT7, CREB1, CREB3L1, CREB5, CREBBP, CREBRF, CREM, CRTC1, CRTC3, CRY1, CSF3, CSNK2A2, CSRNP1, CTBP1, CTCF, CTDP1, CTNNB1, CTNNBIP1, CUX1, CUX2, CYLD, DAB2IP, DAP, DBP, DBX1, DDX3X, DEAF1, DEDD2, DGKQ, DIDO1, DLX1, DLX2, DLX4, DLX5, DMBX1, DMRT2, DMRT3, DMRTA2, DPF1, DUXA, DYRK2, E2F1, E2F2, E2F3, E2F5, EBF1, EBF2, EBF3, EBF4, EEF1A1, EGLN1, EGR1, EGR3, EGR4, ELF1, ELF2, ELF4, ELK3, ELK4, ELOB, EMX1, EMX2, EN1, EN2, ENC1, ENO1, ENPP2, EOMES, EP300, EPAS1, ERCC2, ERG, ESR2, ESRRA, ESRRB, ETHE1, ETS1, ETS2, ETV1, ETV2, ETV3, ETV4, ETV6, EVX1, EVX2, EZH2, FBXW7, FERD3L, FHL2, FLNA, FOS, FOSB, FOSL2, FOXA2, FOXB1, FOXB2, FOXC1, FOXC2, FOXD1, FOXD2, FOXD3, FOXE1, FOXE3, FOXF1, FOXF2, FOXG1, FOXJ1, FOXJ2, FOXJ3, FOXK1, FOXK2, FOXL1, FOXL2, FOXN2, FOXO1, FOXO3, FOXO4, FOXO6, FOXP1, FOXP2, FOXP4, FOXQ1, FOXS1, FZD2, FZD4, GABPA, GAS6, GAS7, GATA2, GATA3, GATA4, GATA5, GATA6, GATAD2A, GATAD2B, GFI1, GFI1B, GLI1, GLI2, GLI3, GLI4, GLIS2, GLIS3, GPBP1L1, GPX3, GREM1, GRHL2, GRHL3, GSC, GSK3B, GSX2, GTF2A1, GTF2H1, GTF2H5, GTF2IRD1, HAND1, HAND2, HCFC1, HDAC11, HDAC2, HDAC5, HDAC7, HDAC9, HES1, HES2, HES3, HES4, HES6, HES7, HEY1, HEY2, HEYL, HHEX, HIC1, HIPK1, HIPK2, HIVEP1, HIVEP2, HIVEP3, HLX, HMGA1, HMGA2, HMGB1, HMGB2, HMOX1, HMX1, HMX2, HNF1B, HNF4A, HOPX, HOXA13, HOXA2, HOXA3, HOXA4, HOXA9, HOXB1, HOXB2, HOXB4, HOXB7, HOXB9, HOXC11, HOXC13, HOXC4, HOXC9, HOXD1, HOXD10, HOXD4, HR, HRAS, HTATSF1, HTT, ID1, ID2, ID3, IKBKB, IL5, IL6, INSM1, IRF1, IRF2, IRF7, IRF8, IRX1, IRX3, IRX4, IRX5, IRX6, ISL1, ISL2, IVNS1ABP, IWS1, JAZF1, JMY, JUN, JUNB, JUND, JUP, KAT2A, KAT2B, KAT5, KAT6A, KAT6B, KCTD1, KCTD15, KDM1A, KDM3A, KDM5B, KIF7, KIRREL1, KIT, KLF10, KLF11, KLF12, KLF13, KLF14, KLF15, KLF16, KLF2, KLF3, KLF4, KLF5, KLF6, KLF7, KLF9, KRAS, LBX1, LBX2, LCOR, LDB1, LEF1, LHX1, LHX2, LHX3, LHX4, LHX6, LIF, LITAF, LMO4, LMX1B, LRP8, LZTR1, LZTS1, MAD2L2, MAF, MAFA, MAFB, MAFF, MAFG, MAFK, MAP3K10, MAPK11, MAPK7, MAPK8, MAX, MAZ, MDFI, MDFIC, MDM2, MECOM, MED13, MED24, MEF2A, MEF2C, MEF2D, MEIS1, MEIS2, MEIS3, MET, METTL21A, MGA, MID1, MKX, MLX, MLXIPL, MMP14, MNT, MNX1, MORF4L1, MRPL36, MSC, MSL3, MSX1, MSX2, MTA1, MTA3, MTDH, MTF1, MTPN, MXI1, MYB, MYBBP1A, MYBL2, MYC, MYCN, MYF6, MYNN, MYOD1, MYOG, NAB1, NAB2, NACC2, NCOA1, NCOA6, NEUROD1, NEUROD2, NEUROG1, NEUROG2, NEUROG3, NFAT5, NFATC1, NFATC2, NFATC3, NFATC4, NFE2L1, NFE2L2, NFE2L3, NFIA, NFIB, NFIC, NFIL3, NFIX, NFKB1, NFKB2, NFKBID, NFKBIE, NFKBIZ, NFX1, NFYA, NHLH2, NKX1-1, NKX2-2, NKX2-3, NKX2-4, NKX2-5, NKX3-1, NKX3-2, NKX6-1, NKX6-2, NKX6-3, NOBOX, NOCT, NOD1, NOD2, NOTCH1, NOTCH2, NPAS1, NPAS2, NR1D1, NR1D2, NR1H2, NR2C1, NR2E1, NR2F1, NR2F2, NR2F6, NR3C1, NR4A2, NR4A3, NR5A1, NR5A2, NR6A1, NRF1, NTHL1, OCA2, OLIG2, OLIG3, ONECUT1, ONECUT2, ONECUT3, OPTN, ORAI1, OSR1, OTP, OTULIN, OTX1, OVOL2, PARP1, PAX2, PAX3, PAX5, PAX6, PAX7, PAX8, PBX3, PBXIP1, PCBD1, PDGFC, PDLIM1, PDX1, PEG3, PER1, PER2, PFDN1, PHB1, PHC2, PHF20, PHOX2A, PHTF1, PHTF2, PIAS4, PIM1, PITX2, PITX3, PKD2, PKNOX1, PKNOX2, PLAGL1, PLPP3, POGZ, POLR1G, POLR2D, POU2F1, POU3F1, POU3F2, POU3F3, POU4F2, POU5F2, POU6F1, PPARA, PPARD, PPARGC1B, PPP1R13L, PRCC, PRDM1, PRDM14, PRDM16, PRDM2, PRKAA1, PRKCA, PRKCB, PRKCD, PRKCE, PRKCH, PRKCQ, PRKD1, PRKD2, PRMT2, PRNP, PROX1, PRRX1, PRRX2, PSMA7, PTCH1, PTF1A, PTGER3, PTGIS, PTHLH, PTTG1IP, PUF60, PURB, PUS1, RAD23B, RAF1, RARA, RARG, RAX, RAX2, RBCK1, RBFOX2, RBPJ, RCAN1, RCOR1, RCOR2, RELB, RERE, REST, RFX1, RFX4, RFX8, RGCC, RIOX2, RIPK1, RIPK4, RNF19A, RNF4, RPS6KA1, RREB1, RUNX3, RXRA, SALL1, SALL3, SATB2, SCAND1, SCARF1, SCMH1, SCRT1, SDCBP, SETD6, SF1, SFRP4, SFRP5, SGK1, SHH, SIAH1, SIK1, SIM1, SIM2, SIN3A, SIRT1, SIVA1, SIX1, SIX2, SIX3, SIX4, SIX5, SKI, SKOR1, SLC2A4RG, SMAD2, SMAD3, SMAD4, SMAD5, SMAD6, SMAD7, SMAD9, SMO, SNAI1, SNAI2, SNAI3, SNAPC1, SNAPC2, SORT1, SOST, SOX1, SOX10, SOX11, SOX12, SOX13, SOX14, SOX17, SOX21, SOX4, SOX8, SOX9, SP2, SP3, SP4, SP5, SP7, SP8, SPEN, SPHK1, SRCAP, SREBF1, SREBF2, SRF, STAT3, STAT5A, STAT6, STK4, SUB1, SUPT3H, TAB2, TACC1, TADA2A, TADA2B, TAF10, TAF12, TAF4, TAF5L, TAF6L, TAL1, TARDBP, TBK1, TBR1, TBX1, TBX15, TBX18, TBX2, TBX20, TBX4, TBX5, TBXT, TCEA2, TCF12, TCF15, TCF20, TCF21, TCF25, TCF3, TCF4, TCF7, TCF7L1, TCF7L2, TCFL5, TEAD1, TEAD2, TEAD3, TEAD4, TEF, TFAM, TFAP2A, TFAP2B, TFAP2C, TFAP2E, TFAP4, TFCP2L1, TFEB, TGFB1, TGFBR3, TGIF1, THBS1, THRB, TLE1, TLE4, TLX3, TNFAIP3, TNFRSF10A, TNFSF11, TNFSF18, TNFSF4, TNIP2, TONSL, TP53, TP63, TP73, TRAF1, TRAF2, TRAF3, TRAF5, TRERF1, TRIB1, TRIB2, TRIM25, TRIM27, TRIM32, TRIM38, TRIM62, TRIM8, TRPS1, TRRAP, TSC22D1, TSC22D2, TSC22D3, TSC22D4, TSHZ1, TSHZ2, TSHZ3, TTC8, TULP4, TWIST1, TWIST2, UBB, UBC, UBE2I, UBE2V1, UBP1, UBTF, UNCX, URI1, USF2, VAX1, VAX2, VDR, VEGFA, VEZF1, VSX2, WFS1, WNT1, WNT3A, WNT5A, WWTR1, XBP1, XPO1, YAF2, YAP1, YBX1, YWHAZ, YY1, ZBTB1, ZBTB16, ZBTB17, ZBTB20, ZBTB38, ZBTB48, ZC3H12A, ZEB1, ZEB2, ZFHX3, ZFHX4, ZFP28, ZFP36L1, ZFP36L2, ZFP82, ZFPM1, ZFPM2, ZHX2, ZHX3, ZIC1, ZIC2, ZIC3, ZIC5, ZKSCAN3, ZKSCAN4, ZMYND8, ZNF16, ZNF205, ZNF213, ZNF217, ZNF23, ZNF232, ZNF263, ZNF274, ZNF280B, ZNF292, ZNF302, ZNF311, ZNF345, ZNF354C, ZNF367, ZNF396, ZNF423, ZNF438, ZNF444, ZNF467, ZNF496, ZNF518B, ZNF521, ZNF622, ZNF628, ZNF629, ZNF668, ZNF696, ZNF7, ZNF750, ZNF782, ZNF81, ZNF836, ZSCAN2, ZSCAN30, ZXDC

Column: 12864_2016_3077_MOESM2_ESM.xlsx-Sheet_S5-Unnamed_90
Genes (615): ABT1, ADAM8, ADNP2, AEBP1, AFF4, AHRR, AKT1, ALX1, ALX4, ANKRD42, APBB2, APEX1, AR, ARHGEF2, ARID3A, ARID5A, ARID5B, ARRB1, ASH1L, ASPSCR1, ATF1, ATF4, ATF7IP, ATOH8, BACH1, BACH2, BARHL1, BATF3, BAZ2A, BBX, BCL2L1, BCL3, BCL6, BCLAF1, BCOR, BEX1, BHLHE40, BHLHE41, BMAL1, BMPR1A, BNC1, BNC2, BPTF, BTAF1, BTF3L4, CAMK1D, CASZ1, CAVIN1, CC2D1B, CCND1, CCND2, CCND3, CD19, CDCA4, CDCA7, CDCA7L, CDK5, CDK9, CDKN2A, CDYL, CEBPB, CEBPD, CEP162, CERS2, CERS4, CFLAR, CHD4, CITED1, CLOCK, CLU, CMIP, CNOT7, CNOT8, COMMD7, CREB3, CREB3L1, CREB3L2, CREB5, CREBBP, CREBRF, CREM, CRTC1, CRTC2, CRY1, CSF3, CSRNP1, CTBP1, CTDP1, CTNNB1, CUX1, DAB2IP, DAP, DBP, DBX1, DDX3X, DEAF1, DEDD2, DIDO1, DLX1, DLX2, DMRT2, DMRTA1, DMRTA2, DPF1, DRGX, DYRK2, E2F1, E2F2, E2F3, E2F5, E2F8, EBF2, EBF3, EBF4, EEF1A1, EGR1, EGR3, EGR4, ELF2, ELK3, ELK4, ELOA, EMX1, EN1, EN2, ENC1, ENO1, EOMES, EP300, EPAS1, ERCC2, ESR1, ESR2, ESRRA, ESRRB, ETS2, ETV1, ETV2, ETV3, ETV4, ETV6, EZH2, FOS, FOSB, FOSL1, FOSL2, FOXB2, FOXC1, FOXC2, FOXD1, FOXD3, FOXF1, FOXF2, FOXJ2, FOXK1, FOXK2, FOXL1, FOXN3, FOXO1, FOXO3, FOXO4, FOXO6, FOXP1, FOXP2, FOXP4, FOXS1, FZD2, FZD4, GABPB1, GATA3, GATA6, GATAD2B, GFI1, GFI1B, GLI1, GLI2, GLI3, GLI4, GLIS2, GLIS3, GPBP1, GPBP1L1, GREM1, GRHL2, GSK3B, GTF2A1, GTF2A1L, GTF2B, GTF2H1, GTF2H5, GTF2IRD1, HAND2, HCFC1, HDAC7, HDAC9, HES1, HES4, HES6, HES7, HEY1, HHEX, HIC1, HIF1A, HIF3A, HIRA, HIVEP1, HIVEP2, HIVEP3, HMG20A, HMGA1, HMGA2, HMGB1, HMX1, HNF4G, HNRNPD, HNRNPK, HOXA1, HOXA11, HOXA2, HOXA3, HOXB2, HOXB7, HOXC9, HOXD1, HSF1, HTT, ID1, ID2, IKBKB, IL6, IRAG1, IRF1, IRF2, IRF7, IRX3, IRX5, ISL2, JAZF1, JUN, JUNB, JUND, KAT2A, KAT2B, KAT5, KAT6B, KCTD1, KCTD15, KDM5B, KIRREL1, KLF10, KLF11, KLF13, KLF15, KLF16, KLF2, KLF4, KLF6, KLF7, KLF9, KRAS, LBX2, LCOR, LDB1, LEF1, LHX1, LHX4, LIF, LMO4, LMX1B, LRP8, LTF, LZTFL1, LZTS1, MACROH2A1, MAF, MAFF, MAFG, MAFK, MAMSTR, MAP3K10, MAPK7, MAPK8, MAVS, MAZ, MDFI, MECOM, MECP2, MED24, MEF2A, MEF2D, MEIS1, MEIS2, METTL21A, MID1, MKX, MLX, MLXIPL, MMP14, MNT, MORF4L1, MRPL36, MRTFA, MSC, MSL3, MSX1, MTA1, MTA3, MTDH, MTF2, MXI1, MYBL2, MYC, MYCN, MYNN, MYOD1, NAB1, NAB2, NACC2, NCOA1, NCOA6, NEUROG2, NF1, NFAT5, NFATC1, NFATC2, NFATC4, NFE2L1, NFE2L3, NFIA, NFIB, NFIC, NFIL3, NFIX, NFKB1, NFKB2, NFKBID, NFKBIZ, NFX1, NKX1-1, NKX2-2, NKX3-2, NKX6-1, NKX6-2, NOTCH1, NPAS1, NPAS2, NR1D1, NR1H2, NR2C1, NR2F1, NR2F2, NR2F6, NR3C1, NR3C2, NR4A2, NR4A3, NR5A2, NR6A1, NRF1, NTHL1, OCA2, OSR1, OTULIN, OTX1, OVOL1, PARP10, PATZ1, PAX2, PAX5, PAX6, PAX7, PAX8, PAX9, PBX3, PDX1, PEG3, PER1, PER2, PHB1, PHC2, PHF20, PIAS4, PITX1, PITX2, PKNOX1, PKNOX2, PLK3, PMF1, PML, POGZ, POLR1G, POU3F1, POU3F2, POU6F1, PPARA, PPARD, PPARGC1A, PPP1R13L, PRCC, PRDM1, PRDM16, PRKCA, PRKCD, PRKCQ, PRKD2, PRMT2, PRNP, PRRX1, PSMA6, PTCH1, RAB23, RARA, RARG, RAX, RBCK1, RBFOX2, RBL1, RBPJ, RCOR1, RCOR2, RELB, REST, RFX1, RFX3, RFX4, RFX8, RIPK1, RIPK2, RIPK4, RNF10, RNF19A, RNF4, RORA, RPS6KA1, RPTOR, RREB1, RUNX1T1, RUNX3, RXRA, SALL1, SALL3, SATB2, SCARF1, SCMH1, SCRT1, SF1, SFRP5, SGK1, SIK1, SIM1, SIM2, SIN3A, SIRT6, SIX1, SIX4, SIX5, SKI, SKOR1, SLC2A4RG, SMAD2, SMAD5, SMAD6, SMAD7, SMARCA5, SMO, SNAI2, SNAI3, SOX11, SOX12, SOX4, SOX8, SOX9, SP1, SP100, SP3, SP5, SPEN, SRCAP, SREBF1, SRF, STAT1, STAT5A, STAT5B, STAT6, STK4, SUB1, SUPT3H, SUPT4H1, TAB2, TADA2A, TAF12, TAF1B, TAF4, TAF5L, TARDBP, TBK1, TBL1X, TBP, TBPL1, TBX18, TBX2, TBX20, TBX3, TCEA1, TCF25, TCF3, TCF7L1, TCF7L2, TCFL5, TEAD2, TEAD3, TEAD4, TEF, TFAP4, TFB1M, TFCP2, TFEB, TGFBR3, TGIF1, TGIF2, THBS1, TICAM1, TLE1, TLE4, TLX1, TNFAIP3, TNFRSF10A, TNFRSF11A, TRAF3, TRAF5, TRERF1, TRIB1, TRIM25, TRIM27, TRIM28, TRIM38, TRIM62, TRIM8, TRPS1, TSC22D1, TSC22D3, TSC22D4, TSHZ3, TULP4, TUT4, TWIST2, UBB, UBC, UBE2I, UBE2V1, UBR5, UNCX, URI1, USF2, VEGFA, VEZF1, WNT10B, WNT5A, WWTR1, XBP1, XPC, XRCC6, YAP1, YBX1, YEATS4, YWHAZ, YY1, ZBTB16, ZBTB17, ZBTB20, ZBTB35, ZBTB38, ZC3H12A, ZEB1, ZFHX3, ZFHX4, ZFP36L1, ZFP36L2, ZFPM1, ZFPM2, ZHX2, ZIC2, ZKSCAN5, ZMYM2, ZNF12, ZNF133, ZNF213, ZNF217, ZNF223, ZNF225, ZNF263, ZNF267, ZNF274, ZNF280B, ZNF292, ZNF302, ZNF367, ZNF384, ZNF398, ZNF423, ZNF438, ZNF488, ZNF496, ZNF518B, ZNF521, ZNF622, ZNF623, ZNF628, ZNF630, ZNF668, ZNF750, ZNF836, ZSCAN18, ZSCAN22, ZXDC

Column: 12864_2016_3077_MOESM2_ESM.xlsx-Sheet_S5-Unnamed_91
Genes (849): ABRA, ABT1, ADAM8, ADD1, ADNP, ADNP2, AEBP1, AFF4, AGT, AHRR, AKNA, AKT1, ALX1, ALX3, ALX4, ANHX, ANKRD1, ANKRD42, ANXA3, APBB2, APEX1, ARHGEF2, ARID3A, ARID5A, ARID5B, ARNT2, ARRB1, ARRB2, ARX, ASCL1, ASCL2, ASPSCR1, ATF1, ATF3, ATF4, ATF5, ATF7IP, ATOH8, BACH1, BACH2, BARHL1, BARHL2, BARX1, BATF3, BAZ1B, BAZ2A, BCL11B, BCL3, BCL6, BCOR, BHLHE40, BHLHE41, BMAL1, BMP7, BMPR1A, BNC1, BNC2, BPTF, BRD3, BRF1, BRF2, BTAF1, BTRC, CACTIN, CAMK1D, CAMK1G, CAMTA2, CAPN3, CASZ1, CBFA2T3, CBL, CC2D1B, CCND1, CCND2, CCND3, CD19, CD40, CDCA4, CDCA7, CDCA7L, CDH1, CDK5, CDK9, CDX2, CDYL, CEBPA, CEBPB, CEBPD, CEBPG, CERS2, CFLAR, CHD4, CITED2, CMIP, CMKLR1, CNOT7, CREB1, CREB3, CREB3L1, CREB3L2, CREB5, CREBBP, CREM, CRTC1, CRTC3, CRY1, CSF3, CSRNP1, CTBP1, CTCF, CTDP1, CTNNB1, CTNNBIP1, CUX1, CUX2, DAB2IP, DAP, DBP, DBX1, DDR2, DDX3X, DEAF1, DEDD2, DGKQ, DLX1, DLX2, DLX3, DLX4, DMBX1, DMRT1, DMRT2, DMRT3, DMRTA2, DMRTB1, DOT1L, DPF1, DPRX, DUSP26, DUXA, DYNC2I1, DYRK2, E2F2, E2F3, E2F5, E2F7, EBF1, EBF2, EBF3, EBF4, EDEM2, EEF1A1, EGLN1, EGR1, EGR3, EGR4, ELF1, ELF2, ELF3, ELF4, ELK3, ELK4, ELOA, ELOB, EMX1, EMX2, EN1, EN2, ENO1, ENPP2, EOMES, EP300, EPAS1, ERC1, ERCC2, ERCC4, ESRRA, ETHE1, ETS1, ETS2, ETV2, ETV3L, ETV4, ETV6, EVX1, EVX2, EZH2, FBXW7, FEV, FLNA, FOS, FOSB, FOSL2, FOXA2, FOXB2, FOXC1, FOXD1, FOXD2, FOXD3, FOXE1, FOXE3, FOXF1, FOXF2, FOXJ1, FOXJ2, FOXJ3, FOXK1, FOXK2, FOXL1, FOXL2, FOXN2, FOXN3, FOXO1, FOXO3, FOXO6, FOXP1, FOXP2, FOXP4, FOXQ1, FOXS1, FZD2, GABPB2, GAS6, GAS7, GATA2, GATA3, GATA4, GATA5, GATA6, GATAD2A, GBX1, GFI1, GFI1B, GLI1, GLI2, GLI3, GLI4, GLIS2, GLIS3, GPBP1, GPBP1L1, GPX3, GREM1, GRHL3, GSC, GSK3B, GSX2, GTF2A1, GTF2A1L, GTF2H5, GTF2IRD1, GTF3C5, HAND1, HAND2, HCFC1, HDAC1, HDAC4, HDAC7, HELT, HES1, HES2, HES3, HES4, HES6, HEY1, HEYL, HIC1, HIF3A, HIPK1, HIVEP1, HIVEP2, HIVEP3, HLTF, HLX, HMG20A, HMGA1, HMGA2, HMGB1, HMX1, HMX2, HNF4A, HNRNPD, HNRNPK, HOPX, HOXA2, HOXA3, HOXA4, HOXA9, HOXB1, HOXB2, HOXB4, HOXB7, HOXB9, HOXC11, HOXC13, HOXC4, HOXC9, HOXD1, HOXD10, HOXD4, HOXD8, HR, HRAS, HTT, ICAM1, ID1, ID2, ID3, IGHMBP2, IKBKB, IL10, IL6, INSM1, IRAG1, IRAK1, IRAK3, IRF1, IRF2, IRF4, IRF5, IRF7, IRF8, IRF9, IRX1, IRX2, IRX3, IRX4, IRX5, IRX6, ISL1, ISL2, ISX, IVNS1ABP, JAZF1, JDP2, JUN, JUNB, JUND, JUP, KAT2A, KAT2B, KAT5, KAT6A, KAT6B, KCTD1, KCTD15, KDM3A, KDM5B, KIF7, KIRREL1, KIT, KLF10, KLF12, KLF13, KLF14, KLF15, KLF16, KLF2, KLF3, KLF4, KLF6, KLF7, KLF9, L3MBTL1, L3MBTL4, LBX1, LCOR, LDB1, LEF1, LHX1, LHX2, LHX3, LHX4, LHX6, LHX9, LIF, LITAF, LMO2, LMO4, LMX1B, LRP8, LTF, LZTS1, MACROH2A1, MAF, MAFA, MAFB, MAFF, MAFG, MAFK, MAP3K10, MAP3K13, MAPK11, MAPK7, MAPK8, MAVS, MAX, MAZ, MDFI, MECOM, MECP2, MED13, MED14, MED24, MED25, MED30, MEF2A, MEF2D, MEIS1, MEIS2, MEIS3, MET, METTL21A, MIXL1, MKX, MLLT10, MMP14, MNT, MNX1, MRPL36, MSX1, MSX2, MTA1, MTA2, MTA3, MTDH, MTF1, MXI1, MYBBP1A, MYBL2, MYC, MYCN, MYF6, MYNN, MYOD1, MYPOP, MYT1, MYT1L, NAB1, NAB2, NACC2, NCOA1, NCOA6, NCOR1, NDN, NEUROD1, NEUROD2, NEUROG2, NFAM1, NFAT5, NFATC1, NFATC2, NFATC3, NFATC4, NFE2L1, NFE2L3, NFIB, NFIC, NFIL3, NFIX, NFKB1, NFKB2, NFKBIA, NFKBIB, NFKBID, NFKBIZ, NFX1, NGF, NKX1-1, NKX1-2, NKX2-2, NKX2-3, NKX2-5, NKX3-2, NKX6-1, NKX6-2, NKX6-3, NLRC5, NOBOX, NOD1, NOD2, NOTCH1, NPAS1, NPAS2, NR1D1, NR1D2, NR1H2, NR2C1, NR2C2, NR2E1, NR2F1, NR2F2, NR2F6, NR3C1, NR4A2, NR4A3, NR5A1, NR5A2, NR6A1, NRF1, NTHL1, OCA2, OLIG2, ONECUT1, ONECUT2, ONECUT3, ORAI1, ORC6, OSR1, OTP, OTX1, OTX2, OVOL1, OVOL2, PARP10, PATZ1, PAX2, PAX3, PAX6, PAX7, PAX8, PBX3, PBX4, PBXIP1, PCBD1, PDGFC, PDLIM1, PDX1, PEG3, PER1, PER2, PHB1, PHC2, PHF1, PHF20, PHOX2A, PHOX2B, PHTF2, PIAS1, PIAS4, PITX1, PITX2, PKNOX1, PKNOX2, PLK3, PLPP3, POGZ, POLR1G, POU2F2, POU3F1, POU3F2, POU3F3, POU4F1, POU5F2, POU6F1, PPARA, PPARGC1B, PPP1R13L, PRCC, PRDM1, PRDM16, PRKAA1, PRKCA, PRKCB, PRKCD, PRKCE, PRKCH, PRKCQ, PRKCZ, PRKD2, PRMT2, PROX1, PRRX1, PRRX2, PTCH1, PTF1A, PTGIS, PTHLH, PTTG1IP, RARA, RARG, RAX, RAX2, RB1, RBCK1, RBFOX2, RBPJ, RCOR1, RCOR2, REL, RELT, RERE, REST, RFX1, RFX3, RFX4, RFX8, RGCC, RIPK1, RIPK4, RNF10, RNF19A, RORC, RPS6KA1, RPTOR, RREB1, RUNX3, RXRA, SALL1, SALL3, SALL4, SATB2, SCAND1, SCARF1, SCMH1, SCML2, SCRT1, SEBOX, SF1, SFRP4, SFRP5, SGK1, SHH, SIAH1, SIGIRR, SIK1, SIM1, SIM2, SIN3A, SIRT1, SIVA1, SIX1, SIX2, SIX3, SIX4, SIX5, SKI, SKOR1, SLC2A4RG, SMAD2, SMAD3, SMAD6, SMAD7, SMAD9, SMARCA5, SMO, SNAI1, SNAI2, SNAPC1, SOHLH1, SOST, SOX1, SOX10, SOX11, SOX12, SOX14, SOX17, SOX21, SOX3, SOX4, SOX9, SP100, SP3, SP5, SP8, SPEN, SPIB, SPOP, SRCAP, SREBF1, SREBF2, SRF, STAT3, STAT5A, STAT6, SUFU, SUPT3H, SUPT4H1, TAB2, TACC1, TACC3, TADA2A, TAF1B, TAF4, TAF5L, TAF6L, TAL1, TBL1X, TBX1, TBX15, TBX18, TBX2, TBX20, TBX4, TBX5, TBXT, TCEA2, TCF20, TCF21, TCF25, TCF3, TCF4, TCF7, TCF7L1, TCF7L2, TCFL5, TEAD1, TEAD3, TEAD4, TEF, TFAM, TFAP2A, TFAP2C, TFAP2D, TFAP2E, TFAP4, TFCP2, TFCP2L1, TFDP1, TFE3, TFEB, TGFB1, TGIF1, THBS1, THRB, TICAM1, TLE4, TLR4, TLX1, TLX2, TLX3, TNFAIP3, TNFRSF10A, TNFRSF11A, TNFRSF4, TNFSF18, TNFSF4, TNIP2, TONSL, TP63, TRAF1, TRAF2, TRAF3, TRERF1, TRIB1, TRIB2, TRIM25, TRIM28, TRIM38, TRIM5, TRIM52, TRIM62, TRIM8, TSC22D1, TSC22D2, TSC22D3, TSC22D4, TSHZ3, TTC8, TULP4, TWIST1, TWIST2, UBB, UBC, UBE2I, UBE2V1, UBP1, UBTF, UNCX, URI1, USF2, USP7, VAV1, VAX1, VDR, VEGFA, VEZF1, VSX2, WFS1, WNT1, WNT3A, WNT5A, WT1, WWTR1, XBP1, XRCC5, YAP1, YBX1, YWHAZ, YY1, ZBTB16, ZBTB17, ZBTB20, ZBTB35, ZBTB38, ZBTB48, ZC3H12A, ZEB2, ZFHX3, ZFHX4, ZFP36L1, ZFP36L2, ZFP37, ZFP42, ZFP82, ZFPM1, ZHX2, ZHX3, ZIC2, ZIC3, ZIC5, ZKSCAN5, ZMYND8, ZNF135, ZNF14, ZNF148, ZNF213, ZNF217, ZNF229, ZNF23, ZNF232, ZNF263, ZNF274, ZNF280B, ZNF292, ZNF311, ZNF354C, ZNF367, ZNF423, ZNF436, ZNF438, ZNF446, ZNF467, ZNF484, ZNF496, ZNF518B, ZNF521, ZNF565, ZNF622, ZNF629, ZNF665, ZNF668, ZNF696, ZNF699, ZNF750, ZNF782, ZNF81, ZRANB2, ZSCAN20, ZSCAN22

Column: 12864_2016_3077_MOESM2_ESM.xlsx-Sheet_S5-Unnamed_92
Genes (614): ABT1, ADAM8, ADNP, ADNP2, AFF4, AHRR, AKNA, AKT1, ALX4, ANKRD42, APBB2, APEX1, ARHGEF2, ARID3A, ARID4A, ARID5A, ARID5B, ARRB1, ARRB2, ASH1L, ASPSCR1, ATF1, ATF3, ATF4, ATOH8, BACH2, BARHL1, BATF3, BAZ1B, BAZ2A, BCL10, BCL3, BCL6, BCLAF1, BCOR, BHLHE40, BHLHE41, BMAL1, BMP7, BMPR1A, BNC1, BPTF, BRD3, BTAF1, BTG2, CAMK1D, CARD11, CARD8, CASZ1, CAVIN1, CBL, CBX5, CC2D1B, CCND1, CCND2, CCND3, CD19, CDCA4, CDCA7, CDK3, CDK5, CDK7, CDK9, CDYL, CEBPA, CEBPB, CEBPD, CEBPG, CEP162, CERS2, CERS6, CFAP20, CFLAR, CHD4, CIRSR, CITED2, CMIP, CNOT7, CREB3, CREB3L1, CREB5, CREBBP, CREBRF, CREG1, CREM, CRTC3, CRY1, CSRNP1, CTBP1, CTCF, CTH, CTNNB1, CUX1, CYLD, DAB2IP, DACT1, DAP, DBP, DBX1, DDX3X, DEAF1, DHX9, DIDO1, DLX1, DLX2, DPF1, DYRK2, E2F1, E2F3, E2F5, E2F8, EBF4, EEF1A1, EGR1, EGR3, EGR4, ELF2, ELF3, ELK3, ELK4, ELOA, ENC1, ENO1, ENPP2, EP300, EPAS1, ERCC4, ESR2, ESRRA, ESRRB, ETS2, ETV1, ETV4, FBXW7, FLNA, FOS, FOSB, FOSL2, FOXC1, FOXC2, FOXD1, FOXD2, FOXE1, FOXF1, FOXF2, FOXJ2, FOXJ3, FOXK2, FOXL1, FOXN2, FOXO1, FOXO3, FOXO6, FOXP1, FOXP4, FOXS1, FZD2, GABPB1, GAS6, GAS7, GATA2, GATA3, GATA6, GATAD2A, GBX2, GFI1B, GLI1, GLI2, GLI3, GLI4, GLIS2, GLIS3, GPBP1, GPBP1L1, GREM1, GRHL1, GTF2A1, GTF2H1, GTF2H5, GTF2IRD1, HDAC5, HDAC7, HES1, HES4, HES6, HEY1, HHEX, HIC1, HIF1A, HIF3A, HIVEP1, HIVEP2, HIVEP3, HLX, HMG20A, HMGA1, HMGB2, HNF4A, HNRNPK, HOXA1, HOXA13, HOXA2, HOXA3, HOXA9, HOXB2, HOXB4, HOXB7, HOXB9, HOXC9, HOXD3, HTT, ID1, ID2, ID3, IKBKB, IKZF4, IL1B, IL6, IRF1, IRF2, IRF7, ISL2, IWS1, JAZF1, JUN, JUNB, JUND, JUP, KAT2A, KAT5, KAT6A, KAT6B, KAT7, KCTD15, KDM3A, KDM5B, KLF10, KLF12, KLF15, KLF16, KLF2, KLF6, KLF7, KLF9, KRAS, L3MBTL1, LBX2, LCOR, LDB1, LHX1, LHX4, LHX9, LIF, LITAF, LMO4, LMX1B, LRP8, MACROH2A1, MAF, MAFG, MAFK, MALT1, MAP3K13, MAPK11, MAPK7, MAPK8, MAPK9, MAVS, MAX, MAZ, MDFI, MDM2, MED13, MED14, MED24, MED30, MEF2D, MEIS1, MEIS2, MEIS3, MEOX1, METTL21A, MGA, MIS18BP1, MKX, MLLT10, MLX, MNT, MNX1, MORF4L1, MRPL36, MSX1, MSX2, MTA1, MTA3, MTDH, MTF2, MXI1, MYB, MYBL2, MYC, MYNN, MZF1, NAA15, NAB2, NACC2, NCOA1, NCOA6, NCOR1, NEUROG2, NF1, NFAT5, NFATC1, NFATC2, NFATC3, NFATC4, NFE2L3, NFIB, NFIC, NFIL3, NFIX, NFKB2, NFKBIA, NFKBID, NFX1, NFYA, NKX2-3, NKX3-2, NLRP3, NOTCH1, NPAS1, NPAS2, NPM1, NR1D1, NR1H2, NR2C1, NR2C2, NR2F1, NR2F2, NR2F6, NR3C1, NR4A2, NR4A3, NR6A1, NRF1, OCA2, ORAI1, ORAI3, OSR1, OTP, OTULIN, PAX2, PAX3, PAX6, PAX8, PBX3, PCBD1, PDGFC, PER1, PHC2, PHF20, PHF8, PIAS1, PIAS4, PIM1, PKNOX1, PLAG1, PMF1, POGZ, POLR1G, POU2F1, POU3F1, POU3F2, POU6F1, PPARGC1B, PPP1R13L, PRCC, PRKCA, PRKCD, PRKCE, PRKCH, PRKCZ, PRKD1, PRKD2, PRMT2, PRNP, PSMA7, PTCH1, PTGIS, PTHLH, PTTG1IP, PURA, RAB23, RAD23B, RARA, RARG, RBL1, RBPJ, RCOR1, RCOR2, REL, RELB, RELT, RERE, REST, RFX1, RFX8, RFXAP, RIPK1, RIPK2, RIPK4, RLIM, RNF10, RPS6KA1, RPS6KA4, RREB1, RUNX3, RXRA, SALL4, SATB2, SCAND1, SCAND3, SCARF1, SCMH1, SCRT1, SF1, SGK1, SHOX2, SIAH1, SIK1, SIM2, SIN3A, SIRT1, SIRT2, SIX1, SIX2, SIX4, SIX5, SIX6, SKOR1, SLC2A4RG, SMAD2, SMAD3, SMAD6, SMAD7, SNAI1, SNAI2, SNAI3, SNAPC1, SOST, SOX12, SOX4, SOX9, SP100, SP2, SP3, SP5, SP8, SP9, SPEN, SPHK1, SRCAP, SREBF1, SREBF2, SRF, STAT3, STAT5A, STAT5B, STING1, STK4, STRN3, SUB1, SUPT3H, SUPT4H1, TAB2, TACC1, TACC3, TADA2A, TADA2B, TADA3, TAF2, TAF4, TAF5L, TARDBP, TAX1BP1, TBPL1, TBPL2, TBX18, TBX2, TBX20, TBX3, TBX4, TCF20, TCF25, TCF3, TCF7L1, TCF7L2, TCFL5, TEAD1, TEAD2, TEAD3, TEAD4, TEF, TFAM, TFAP2A, TFAP2C, TFAP4, TFB1M, TFCP2L1, TFEB, TGFBR3, TGIF1, THBS1, TICAM1, TLE4, TLR4, TLR9, TNFAIP3, TNFRSF11A, TNFSF11, TNFSF18, TNIP2, TONSL, TP53, TRAF3, TRERF1, TRIB1, TRIB2, TRIM13, TRIM25, TRIM38, TRIM52, TRIM62, TRIM8, TRPS1, TSC22D2, TSC22D4, TSHZ1, TWIST1, TWIST2, UBC, UBE2I, UBE2V1, UBP1, UBTF, URI1, USF2, VAV1, VAX2, VDR, VEGFA, VEZF1, VSX1, WFS1, WNT5A, WT1, WWP2, WWTR1, XPO1, XRCC5, XRCC6, YAP1, YBX1, YEATS4, YWHAZ, YY1, ZBTB25, ZBTB35, ZBTB38, ZC3H12A, ZEB1, ZEB2, ZFAT, ZFHX3, ZFP36L1, ZFP36L2, ZFP90, ZFPM1, ZFPM2, ZHX1, ZHX2, ZKSCAN3, ZKSCAN5, ZMYND8, ZNF12, ZNF2, ZNF217, ZNF225, ZNF250, ZNF263, ZNF267, ZNF274, ZNF292, ZNF302, ZNF311, ZNF367, ZNF384, ZNF398, ZNF41, ZNF423, ZNF438, ZNF467, ZNF496, ZNF518B, ZNF616, ZNF623, ZNF624, ZNF629, ZNF639, ZNF668, ZNF696, ZNF7, ZNF836, ZSCAN4
